Paper: PMC9597470 (part 7 of 11)
Gene lists read by software from the paper's tables and supplementary files (Rummagene). Names were converted to human gene symbols, whatever the organism studied; row order is not kept.

Column: Table_4.XLSX-Neuronal_cell_type_specific-Unnamed_160
Caption: (Voineagu et al., 2011; Werling et al., 2016; Figure 2A, Supplementary Figure 3, and **Supplementary Table 4**)  Click here for additional data file
Genes (6): KLHL3, MAPK8, PDZRN3, RAC1, RASGRF1, SNCB

Column: Table_4.XLSX-Neuronal_cell_type_specific-Unnamed_161
Caption: (Voineagu et al., 2011; Werling et al., 2016; Figure 2A, Supplementary Figure 3, and **Supplementary Table 4**)  Click here for additional data file
Genes (6): DIRAS2, KLK7, MAPK9, OCIAD1, PFKP, SCAMP5

Column: Table_4.XLSX-Neuronal_cell_type_specific-Unnamed_162
Caption: (Voineagu et al., 2011; Werling et al., 2016; Figure 2A, Supplementary Figure 3, and **Supplementary Table 4**)  Click here for additional data file
Genes (5): CHGA, KCNS2, KRT2, PI4KA, SYNGR1

Column: Table_4.XLSX-Neuronal_cell_type_specific-Unnamed_163
Caption: (Voineagu et al., 2011; Werling et al., 2016; Figure 2A, Supplementary Figure 3, and **Supplementary Table 4**)  Click here for additional data file
Genes (6): ATP9A, GABRB3, KRT79, MCF2, PGRMC1, PIP5K1C

Column: Table_4.XLSX-Neuronal_cell_type_specific-Unnamed_164
Caption: (Voineagu et al., 2011; Werling et al., 2016; Figure 2A, Supplementary Figure 3, and **Supplementary Table 4**)  Click here for additional data file
Genes (6): GNG3, KSR1, LMO7, MEF2C, MGAT5B, PLK5

Column: Table_4.XLSX-Neuronal_cell_type_specific-Unnamed_165
Caption: (Voineagu et al., 2011; Werling et al., 2016; Figure 2A, Supplementary Figure 3, and **Supplementary Table 4**)  Click here for additional data file
Genes (6): ANXA6, LCT, LIN7B, MICU3, PNMA1, SKP1

Column: Table_4.XLSX-Neuronal_cell_type_specific-Unnamed_166
Caption: (Voineagu et al., 2011; Werling et al., 2016; Figure 2A, Supplementary Figure 3, and **Supplementary Table 4**)  Click here for additional data file
Genes (6): CDK5R1, CPNE4, LENEP, MID2, POU6F2, TAGLN3

Column: Table_4.XLSX-Neuronal_cell_type_specific-Unnamed_167
Caption: (Voineagu et al., 2011; Werling et al., 2016; Figure 2A, Supplementary Figure 3, and **Supplementary Table 4**)  Click here for additional data file
Genes (6): BBLN, ENC1, LMO1, MME, PPARG, STMN3

Column: Table_4.XLSX-Neuronal_cell_type_specific-Unnamed_168
Caption: (Voineagu et al., 2011; Werling et al., 2016; Figure 2A, Supplementary Figure 3, and **Supplementary Table 4**)  Click here for additional data file
Genes (6): COX4I1, GRIN1, LMO7, MRAP2, PPM1L, PRKCG

Column: Table_4.XLSX-Neuronal_cell_type_specific-Unnamed_169
Caption: (Voineagu et al., 2011; Werling et al., 2016; Figure 2A, Supplementary Figure 3, and **Supplementary Table 4**)  Click here for additional data file
Genes (6): CCDC85B, CHGB, LGI2, LRFN2, PRDM8, PWWP3B

Column: Table_4.XLSX-Neuronal_cell_type_specific-Unnamed_170
Caption: (Voineagu et al., 2011; Werling et al., 2016; Figure 2A, Supplementary Figure 3, and **Supplementary Table 4**)  Click here for additional data file
Genes (6): ATP6V1A, LRRC73, MYH13, PRKACB, SLC8A2, SULT4A1

Column: Table_4.XLSX-Neuronal_cell_type_specific-Unnamed_171
Caption: (Voineagu et al., 2011; Werling et al., 2016; Figure 2A, Supplementary Figure 3, and **Supplementary Table 4**)  Click here for additional data file
Genes (6): KCNAB1, LRRC7, MAPK1, MYO16, PRKG2, SOD1

Column: Table_4.XLSX-Neuronal_cell_type_specific-Unnamed_172
Caption: (Voineagu et al., 2011; Werling et al., 2016; Figure 2A, Supplementary Figure 3, and **Supplementary Table 4**)  Click here for additional data file
Genes (6): ATP2B2, LRRN2, MYO3B, PRRT2, PTPRN, ST8SIA4

Column: Table_4.XLSX-Neuronal_cell_type_specific-Unnamed_173
Caption: (Voineagu et al., 2011; Werling et al., 2016; Figure 2A, Supplementary Figure 3, and **Supplementary Table 4**)  Click here for additional data file
Genes (6): BNIP3, GHITM, LRRN4, MPPED1, MYPOP, PRRT3

Column: Table_4.XLSX-Neuronal_cell_type_specific-Unnamed_174
Caption: (Voineagu et al., 2011; Werling et al., 2016; Figure 2A, Supplementary Figure 3, and **Supplementary Table 4**)  Click here for additional data file
Genes (6): ARF1, LYPD1, NALCN, PSMB10, SCN3B, SNX3

Column: Table_4.XLSX-Neuronal_cell_type_specific-Unnamed_175
Caption: (Voineagu et al., 2011; Werling et al., 2016; Figure 2A, Supplementary Figure 3, and **Supplementary Table 4**)  Click here for additional data file
Genes (6): FGF9, GUK1, MAGEB16, NAP1L3, PRKAR1A, PTPRK

Column: Table_4.XLSX-Neuronal_cell_type_specific-Unnamed_176
Caption: (Voineagu et al., 2011; Werling et al., 2016; Figure 2A, Supplementary Figure 3, and **Supplementary Table 4**)  Click here for additional data file
Genes (6): MAGEE2, MLLT11, NAP1L5, PDP1, R3HDM2, SNCA

Column: Table_4.XLSX-Neuronal_cell_type_specific-Unnamed_177
Caption: (Voineagu et al., 2011; Werling et al., 2016; Figure 2A, Supplementary Figure 3, and **Supplementary Table 4**)  Click here for additional data file
Genes (6): KCNAB2, MAP4, NEB, RANGAP1, SLC2A14, SYN1

Column: Table_4.XLSX-Neuronal_cell_type_specific-Unnamed_178
Caption: (Voineagu et al., 2011; Werling et al., 2016; Figure 2A, Supplementary Figure 3, and **Supplementary Table 4**)  Click here for additional data file
Genes (5): ATP6V0D1, CAMKV, NECAB1, RAP1GAP2, RELN

Column: Table_4.XLSX-Neuronal_cell_type_specific-Unnamed_179
Caption: (Voineagu et al., 2011; Werling et al., 2016; Figure 2A, Supplementary Figure 3, and **Supplementary Table 4**)  Click here for additional data file
Genes (6): B4GAT1, MAST3, NECAB2, PDE10A, RASGEF1C, SCOC

Column: Table_4.XLSX-Neuronal_cell_type_specific-Unnamed_180
Caption: (Voineagu et al., 2011; Werling et al., 2016; Figure 2A, Supplementary Figure 3, and **Supplementary Table 4**)  Click here for additional data file
Genes (6): CCKBR, CDK5R1, MATK, NETO1, RPRM, RTL8C

Column: Table_4.XLSX-Neuronal_cell_type_specific-Unnamed_181
Caption: (Voineagu et al., 2011; Werling et al., 2016; Figure 2A, Supplementary Figure 3, and **Supplementary Table 4**)  Click here for additional data file
Genes (6): CHGB, MATN2, NGF, PRKAR1B, RABAC1, RPS6KA3

Column: Table_4.XLSX-Neuronal_cell_type_specific-Unnamed_182
Caption: (Voineagu et al., 2011; Werling et al., 2016; Figure 2A, Supplementary Figure 3, and **Supplementary Table 4**)  Click here for additional data file
Genes (6): ACTR2, MC4R, NKRF, RAMP3, RRAGD, TUBB4B

Column: Table_4.XLSX-Neuronal_cell_type_specific-Unnamed_183
Caption: (Voineagu et al., 2011; Werling et al., 2016; Figure 2A, Supplementary Figure 3, and **Supplementary Table 4**)  Click here for additional data file
Genes (6): CACNA2D3, CTSB, MCHR1, NAP1L1, NNMT, RSPO1

Column: Table_4.XLSX-Neuronal_cell_type_specific-Unnamed_184
Caption: (Voineagu et al., 2011; Werling et al., 2016; Figure 2A, Supplementary Figure 3, and **Supplementary Table 4**)  Click here for additional data file
Genes (6): ATP6V0E2, MAP1LC3A, MEGF11, NPAS1, NRGN, RTL1

Column: Table_4.XLSX-Neuronal_cell_type_specific-Unnamed_185
Caption: (Voineagu et al., 2011; Werling et al., 2016; Figure 2A, Supplementary Figure 3, and **Supplementary Table 4**)  Click here for additional data file
Genes (6): ACOT7, CLSTN3, HSPA8, MEGF9, NPY, RXFP2

Column: Table_4.XLSX-Neuronal_cell_type_specific-Unnamed_186
Caption: (Voineagu et al., 2011; Werling et al., 2016; Figure 2A, Supplementary Figure 3, and **Supplementary Table 4**)  Click here for additional data file
Genes (6): CAMTA1, GNAS, MICAL2, NRIP3, PHYHIP, SAMD12

Column: Table_4.XLSX-Neuronal_cell_type_specific-Unnamed_187
Caption: (Voineagu et al., 2011; Werling et al., 2016; Figure 2A, Supplementary Figure 3, and **Supplementary Table 4**)  Click here for additional data file
Genes (6): ACTG1, CDH9, MRTFA, NRTN, SCN4B, TUBB4A

Column: Table_4.XLSX-Neuronal_cell_type_specific-Unnamed_189
Caption: (Voineagu et al., 2011; Werling et al., 2016; Figure 2A, Supplementary Figure 3, and **Supplementary Table 4**)  Click here for additional data file
Genes (6): CXCL12, HSPH1, MSRA, NXPH1, RPL15, SDK2

Column: Table_4.XLSX-Neuronal_cell_type_specific-Unnamed_190
Caption: (Voineagu et al., 2011; Werling et al., 2016; Figure 2A, Supplementary Figure 3, and **Supplementary Table 4**)  Click here for additional data file
Genes (6): ENO1, MST1R, OBSL1, SEC16B, SOD1, ST8SIA2

Column: Table_4.XLSX-Neuronal_cell_type_specific-Unnamed_191
Caption: (Voineagu et al., 2011; Werling et al., 2016; Figure 2A, Supplementary Figure 3, and **Supplementary Table 4**)  Click here for additional data file
Genes (6): ATP6V0D1, DYNC1H1, MTUS2, OPTN, SEMA3A, SLC7A14

Column: Table_4.XLSX-Neuronal_cell_type_specific-Unnamed_192
Caption: (Voineagu et al., 2011; Werling et al., 2016; Figure 2A, Supplementary Figure 3, and **Supplementary Table 4**)  Click here for additional data file
Genes (6): ATP6AP1, ATP6V1F, GRM7, NAA38, OSBPL8, SEMA5B

Column: Table_4.XLSX-Neuronal_cell_type_specific-Unnamed_193
Caption: (Voineagu et al., 2011; Werling et al., 2016; Figure 2A, Supplementary Figure 3, and **Supplementary Table 4**)  Click here for additional data file
Genes (6): DPP10, FTH1, NAPG, OXR1, SHF, SYT5

Column: Table_4.XLSX-Neuronal_cell_type_specific-Unnamed_194
Caption: (Voineagu et al., 2011; Werling et al., 2016; Figure 2A, Supplementary Figure 3, and **Supplementary Table 4**)  Click here for additional data file
Genes (6): CPE, FXYD7, MATK, NAT14, OXTR, SKAP1

Column: Table_4.XLSX-Neuronal_cell_type_specific-Unnamed_195
Caption: (Voineagu et al., 2011; Werling et al., 2016; Figure 2A, Supplementary Figure 3, and **Supplementary Table 4**)  Click here for additional data file
Genes (6): DIRAS2, NBEA, PAFAH1B3, PCP4, SLC16A11, SV2A

Column: Table_4.XLSX-Neuronal_cell_type_specific-Unnamed_196
Caption: (Voineagu et al., 2011; Werling et al., 2016; Figure 2A, Supplementary Figure 3, and **Supplementary Table 4**)  Click here for additional data file
Genes (6): NCKAP1, PAM, SLC24A2, SLC25A3, SLC6A15, TSPYL1

Column: Table_4.XLSX-Neuronal_cell_type_specific-Unnamed_197
Caption: (Voineagu et al., 2011; Werling et al., 2016; Figure 2A, Supplementary Figure 3, and **Supplementary Table 4**)  Click here for additional data file
Genes (6): CHGB, EIF1, NCOA7, PANX1, PRKACB, SLCO4C1

Column: Table_4.XLSX-Neuronal_cell_type_specific-Unnamed_198
Caption: (Voineagu et al., 2011; Werling et al., 2016; Figure 2A, Supplementary Figure 3, and **Supplementary Table 4**)  Click here for additional data file
Genes (6): GPX4, LY6H, NDST3, PAPPA, SLC6A17, SLIT2

Column: Table_4.XLSX-Neuronal_cell_type_specific-Unnamed_199
Caption: (Voineagu et al., 2011; Werling et al., 2016; Figure 2A, Supplementary Figure 3, and **Supplementary Table 4**)  Click here for additional data file
Genes (6): DGKG, GUK1, NDST4, PARM1, SOX5, TSPAN13

Column: Table_4.XLSX-Neuronal_cell_type_specific-Unnamed_200
Caption: (Voineagu et al., 2011; Werling et al., 2016; Figure 2A, Supplementary Figure 3, and **Supplementary Table 4**)  Click here for additional data file
Genes (6): G3BP2, KCNQ5, NEDD4L, PCDHB6, SRPX2, TMEM130

Column: Table_4.XLSX-Neuronal_cell_type_specific-Unnamed_201
Caption: (Voineagu et al., 2011; Werling et al., 2016; Figure 2A, Supplementary Figure 3, and **Supplementary Table 4**)  Click here for additional data file
Genes (6): KIFAP3, MOAP1, NLGN1, PCDHB3, SCN3A, SSTR2

Column: Table_4.XLSX-Neuronal_cell_type_specific-Unnamed_202
Caption: (Voineagu et al., 2011; Werling et al., 2016; Figure 2A, Supplementary Figure 3, and **Supplementary Table 4**)  Click here for additional data file
Genes (6): GNG3, HS3ST5, MORF4L1, NOS1AP, PCLO, ST3GAL5

Column: Table_4.XLSX-Neuronal_cell_type_specific-Unnamed_203
Caption: (Voineagu et al., 2011; Werling et al., 2016; Figure 2A, Supplementary Figure 3, and **Supplementary Table 4**)  Click here for additional data file
Genes (6): ARK2C, CMAS, GABRG2, NOS1, PDXK, STARD10

Column: Table_4.XLSX-Neuronal_cell_type_specific-Unnamed_204
Caption: (Voineagu et al., 2011; Werling et al., 2016; Figure 2A, Supplementary Figure 3, and **Supplementary Table 4**)  Click here for additional data file
Genes (6): ACHE, LDHB, NPAS2, PEBP1, STAT4, TOLLIP

Column: Table_4.XLSX-Neuronal_cell_type_specific-Unnamed_205
Caption: (Voineagu et al., 2011; Werling et al., 2016; Figure 2A, Supplementary Figure 3, and **Supplementary Table 4**)  Click here for additional data file
Genes (6): KCNIP4, KIF3C, NPBWR1, PEG3, PPP2R1A, STRBP

Column: Table_4.XLSX-Neuronal_cell_type_specific-Unnamed_206
Caption: (Voineagu et al., 2011; Werling et al., 2016; Figure 2A, Supplementary Figure 3, and **Supplementary Table 4**)  Click here for additional data file
Genes (6): FRRS1L, GABRA1, KCNA4, NPDC1, PIP5KL1, STX1A

Column: Table_4.XLSX-Neuronal_cell_type_specific-Unnamed_207
Caption: (Voineagu et al., 2011; Werling et al., 2016; Figure 2A, Supplementary Figure 3, and **Supplementary Table 4**)  Click here for additional data file
Genes (6): COX7C, GRINA, NPHP4, PITPNM1, SULT2B1, TMOD3

Column: Table_4.XLSX-Neuronal_cell_type_specific-Unnamed_208
Caption: (Voineagu et al., 2011; Werling et al., 2016; Figure 2A, Supplementary Figure 3, and **Supplementary Table 4**)  Click here for additional data file
Genes (6): ATP5IF1, CPLX1, LONRF2, NPR3, PLEKHB2, TBR1

Column: Table_4.XLSX-Neuronal_cell_type_specific-Unnamed_209
Caption: (Voineagu et al., 2011; Werling et al., 2016; Figure 2A, Supplementary Figure 3, and **Supplementary Table 4**)  Click here for additional data file
Genes (6): CYP46A1, NR4A2, PLEKHD1, RAB3C, RAN, TCAP

Column: Table_4.XLSX-Neuronal_cell_type_specific-Unnamed_210
Caption: (Voineagu et al., 2011; Werling et al., 2016; Figure 2A, Supplementary Figure 3, and **Supplementary Table 4**)  Click here for additional data file
Genes (6): AP2S1, CATSPERZ, LDHA, NRIP1, PLXNA3, SLCO5A1

Column: Table_4.XLSX-Neuronal_cell_type_specific-Unnamed_211
Caption: (Voineagu et al., 2011; Werling et al., 2016; Figure 2A, Supplementary Figure 3, and **Supplementary Table 4**)  Click here for additional data file
Genes (6): CYCS, NSUN7, PCDHAC2, PM20D2, TIAM2, TUBA4A

Column: Table_4.XLSX-Neuronal_cell_type_specific-Unnamed_212
Caption: (Voineagu et al., 2011; Werling et al., 2016; Figure 2A, Supplementary Figure 3, and **Supplementary Table 4**)  Click here for additional data file
Genes (6): BBLN, ISL1, NTNG1, PNOC, TLE4, TMEM160

Column: Table_4.XLSX-Neuronal_cell_type_specific-Unnamed_213
Caption: (Voineagu et al., 2011; Werling et al., 2016; Figure 2A, Supplementary Figure 3, and **Supplementary Table 4**)  Click here for additional data file
Genes (6): ADCY7, DDX24, ITM2C, OGFOD1, PODXL2, TMEM132A

Column: Table_4.XLSX-Neuronal_cell_type_specific-Unnamed_214
Caption: (Voineagu et al., 2011; Werling et al., 2016; Figure 2A, Supplementary Figure 3, and **Supplementary Table 4**)  Click here for additional data file
Genes (6): ARF5, COL19A1, ONECUT2, POLR2M, SCOC, TMEM132D

Column: Table_4.XLSX-Neuronal_cell_type_specific-Unnamed_215
Caption: (Voineagu et al., 2011; Werling et al., 2016; Figure 2A, Supplementary Figure 3, and **Supplementary Table 4**)  Click here for additional data file
Genes (6): ACTL6B, NCDN, ORAI2, POMGNT2, TMEM178A, UQCRHL

Column: Table_4.XLSX-Neuronal_cell_type_specific-Unnamed_216
Caption: (Voineagu et al., 2011; Werling et al., 2016; Figure 2A, Supplementary Figure 3, and **Supplementary Table 4**)  Click here for additional data file
Genes (6): CDC50A, DKK3, ELAVL4, OSBPL6, PPIF, TMEM215

Column: Table_4.XLSX-Neuronal_cell_type_specific-Unnamed_217
Caption: (Voineagu et al., 2011; Werling et al., 2016; Figure 2A, Supplementary Figure 3, and **Supplementary Table 4**)  Click here for additional data file
Genes (6): NETO1, NUAK1, OTUB2, PPM1H, TMEM40, USP11

Column: Table_4.XLSX-Neuronal_cell_type_specific-Unnamed_218
Caption: (Voineagu et al., 2011; Werling et al., 2016; Figure 2A, Supplementary Figure 3, and **Supplementary Table 4**)  Click here for additional data file
Genes (6): FHOD3, PALM3, PPP1R26, SUB1, TMEM14A, TMEM74B

Column: Table_4.XLSX-Neuronal_cell_type_specific-Unnamed_219
Caption: (Voineagu et al., 2011; Werling et al., 2016; Figure 2A, Supplementary Figure 3, and **Supplementary Table 4**)  Click here for additional data file
Genes (6): BRK1, CAMKV, CCBE1, PCDH19, PPP1R2, TNNC1

Column: Table_4.XLSX-Neuronal_cell_type_specific-Unnamed_220
Caption: (Voineagu et al., 2011; Werling et al., 2016; Figure 2A, Supplementary Figure 3, and **Supplementary Table 4**)  Click here for additional data file
Genes (6): CALB2, GOT1, MAP1LC3A, PCDHB4, PRMT2, TPBG

Column: Table_4.XLSX-Neuronal_cell_type_specific-Unnamed_221
Caption: (Voineagu et al., 2011; Werling et al., 2016; Figure 2A, Supplementary Figure 3, and **Supplementary Table 4**)  Click here for additional data file
Genes (6): FKBP1B, GRIN2B, NUAK1, PCK2, PRRT4, TRHDE

Column: Table_4.XLSX-Neuronal_cell_type_specific-Unnamed_222
Caption: (Voineagu et al., 2011; Werling et al., 2016; Figure 2A, Supplementary Figure 3, and **Supplementary Table 4**)  Click here for additional data file
Genes (5): GRIN1, KIF5A, PDE10A, PTGER2, TRHR

Column: Table_4.XLSX-Neuronal_cell_type_specific-Unnamed_223
Caption: (Voineagu et al., 2011; Werling et al., 2016; Figure 2A, Supplementary Figure 3, and **Supplementary Table 4**)  Click here for additional data file
Genes (6): ENO1, MCTP1, PFN2, PTHLH, RPL15, TSPAN11

Column: Table_4.XLSX-Neuronal_cell_type_specific-Unnamed_224
Caption: (Voineagu et al., 2011; Werling et al., 2016; Figure 2A, Supplementary Figure 3, and **Supplementary Table 4**)  Click here for additional data file
Genes (6): CAP2, DDN, PGRMC1, PIANP, PTPN20, TTL

Column: Table_4.XLSX-Neuronal_cell_type_specific-Unnamed_225
Caption: (Voineagu et al., 2011; Werling et al., 2016; Figure 2A, Supplementary Figure 3, and **Supplementary Table 4**)  Click here for additional data file
Genes (6): C1QTNF4, DKK3, PIP4K2C, PTPRO, SYNPR, TXNRD2

Column: Table_4.XLSX-Neuronal_cell_type_specific-Unnamed_226
Caption: (Voineagu et al., 2011; Werling et al., 2016; Figure 2A, Supplementary Figure 3, and **Supplementary Table 4**)  Click here for additional data file
Genes (6): ADCY1, CYP4X1, PIP5K1A, PTTG1, RHEB, UCHL5

Column: Table_4.XLSX-Neuronal_cell_type_specific-Unnamed_227
Caption: (Voineagu et al., 2011; Werling et al., 2016; Figure 2A, Supplementary Figure 3, and **Supplementary Table 4**)  Click here for additional data file
Genes (6): ATP5MK, NPR3, NPTN, PKP2, PPP3CB, PURB

Column: Table_4.XLSX-Neuronal_cell_type_specific-Unnamed_228
Caption: (Voineagu et al., 2011; Werling et al., 2016; Figure 2A, Supplementary Figure 3, and **Supplementary Table 4**)  Click here for additional data file
Genes (6): ARL6IP5, CA11, NECTIN4, NXPH2, PLCH2, VOPP1

Column: Table_4.XLSX-Neuronal_cell_type_specific-Unnamed_229
Caption: (Voineagu et al., 2011; Werling et al., 2016; Figure 2A, Supplementary Figure 3, and **Supplementary Table 4**)  Click here for additional data file
Genes (6): CALCA, LY6E, PINK1, PLCZ1, RAB3B, VWA5B2

Column: Table_4.XLSX-Neuronal_cell_type_specific-Unnamed_230
Caption: (Voineagu et al., 2011; Werling et al., 2016; Figure 2A, Supplementary Figure 3, and **Supplementary Table 4**)  Click here for additional data file
Genes (6): CCN4, OLFM1, PJA2, PLXNA1, RACGAP1, ST8SIA3

Column: Table_4.XLSX-Neuronal_cell_type_specific-Unnamed_231
Caption: (Voineagu et al., 2011; Werling et al., 2016; Figure 2A, Supplementary Figure 3, and **Supplementary Table 4**)  Click here for additional data file
Genes (6): COXFA4, FOXP1, PLXNC1, RASSF5, SNCG, WNT10A

Column: Table_4.XLSX-Neuronal_cell_type_specific-Unnamed_232
Caption: (Voineagu et al., 2011; Werling et al., 2016; Figure 2A, Supplementary Figure 3, and **Supplementary Table 4**)  Click here for additional data file
Genes (6): CDKL2, CRYM, CX3CL1, PNMA8A, RBP4, ZNF367

Column: Table_4.XLSX-Neuronal_cell_type_specific-Unnamed_233
Caption: (Voineagu et al., 2011; Werling et al., 2016; Figure 2A, Supplementary Figure 3, and **Supplementary Table 4**)  Click here for additional data file
Genes (5): KIF3A, PAK1, POLE4, RASSF5, RELN

Column: Table_4.XLSX-Neuronal_cell_type_specific-Unnamed_234
Caption: (Voineagu et al., 2011; Werling et al., 2016; Figure 2A, Supplementary Figure 3, and **Supplementary Table 4**)  Click here for additional data file
Genes (5): ATL1, ATP6V1E1, GRB10, POU3F1, RESP18

Column: Table_4.XLSX-Neuronal_cell_type_specific-Unnamed_235
Caption: (Voineagu et al., 2011; Werling et al., 2016; Figure 2A, Supplementary Figure 3, and **Supplementary Table 4**)  Click here for additional data file
Genes (5): NELL2, PLPP6, PTMS, RHBDL1, TAFA2

Column: Table_4.XLSX-Neuronal_cell_type_specific-Unnamed_236
Caption: (Voineagu et al., 2011; Werling et al., 2016; Figure 2A, Supplementary Figure 3, and **Supplementary Table 4**)  Click here for additional data file
Genes (5): AJAP1, EIF1, PPFIA2, RHOV, SRP14

Column: Table_4.XLSX-Neuronal_cell_type_specific-Unnamed_237
Caption: (Voineagu et al., 2011; Werling et al., 2016; Figure 2A, Supplementary Figure 3, and **Supplementary Table 4**)  Click here for additional data file
Genes (5): GABARAPL2, ISLR2, PPP1R14C, PPP2R1A, RIMKLB

Column: Table_4.XLSX-Neuronal_cell_type_specific-Unnamed_238
Caption: (Voineagu et al., 2011; Werling et al., 2016; Figure 2A, Supplementary Figure 3, and **Supplementary Table 4**)  Click here for additional data file
Genes (5): ARG2, LDHB, PPP4R4, RNF14, VDAC1

Column: Table_4.XLSX-Neuronal_cell_type_specific-Unnamed_239
Caption: (Voineagu et al., 2011; Werling et al., 2016; Figure 2A, Supplementary Figure 3, and **Supplementary Table 4**)  Click here for additional data file
Genes (5): COXFA4, GLRB, PRICKLE2, RPP25, TAC1

Column: Table_4.XLSX-Neuronal_cell_type_specific-Unnamed_240
Caption: (Voineagu et al., 2011; Werling et al., 2016; Figure 2A, Supplementary Figure 3, and **Supplementary Table 4**)  Click here for additional data file
Genes (5): ARHGDIG, PRKAB2, RPS6KA6, STX1A, TMA7

Column: Table_4.XLSX-Neuronal_cell_type_specific-Unnamed_241
Caption: (Voineagu et al., 2011; Werling et al., 2016; Figure 2A, Supplementary Figure 3, and **Supplementary Table 4**)  Click here for additional data file
Genes (5): CEND1, PRKAG2, REPS2, RUFY3, TOLLIP

Column: Table_4.XLSX-Neuronal_cell_type_specific-Unnamed_242
Caption: (Voineagu et al., 2011; Werling et al., 2016; Figure 2A, Supplementary Figure 3, and **Supplementary Table 4**)  Click here for additional data file
Genes (5): ATP5IF1, MAPK1, PRNP, RXFP1, SYT7

Column: Table_4.XLSX-Neuronal_cell_type_specific-Unnamed_243
Caption: (Voineagu et al., 2011; Werling et al., 2016; Figure 2A, Supplementary Figure 3, and **Supplementary Table 4**)  Click here for additional data file
Genes (5): DSP, PNMA2, PSD3, RXFP3, SMIM29

Column: Table_4.XLSX-Neuronal_cell_type_specific-Unnamed_244
Caption: (Voineagu et al., 2011; Werling et al., 2016; Figure 2A, Supplementary Figure 3, and **Supplementary Table 4**)  Click here for additional data file
Genes (5): BSG, PSRC1, RUNDC3A, RXRA, SSTR4

Column: Table_4.XLSX-Neuronal_cell_type_specific-Unnamed_245
Caption: (Voineagu et al., 2011; Werling et al., 2016; Figure 2A, Supplementary Figure 3, and **Supplementary Table 4**)  Click here for additional data file
Genes (5): AP1S1, ARF1, FOXP2, PTPRS, SAMD10

Column: Table_4.XLSX-Neuronal_cell_type_specific-Unnamed_246
Caption: (Voineagu et al., 2011; Werling et al., 2016; Figure 2A, Supplementary Figure 3, and **Supplementary Table 4**)  Click here for additional data file
Genes (5): MOAP1, PTPRU, RUSC1, SAMD14, SPCS1

Column: Table_4.XLSX-Neuronal_cell_type_specific-Unnamed_248
Caption: (Voineagu et al., 2011; Werling et al., 2016; Figure 2A, Supplementary Figure 3, and **Supplementary Table 4**)  Click here for additional data file
Genes (5): CLU, LRPAP1, PRKCE, PXDN, SCN5A

Column: Table_4.XLSX-Neuronal_cell_type_specific-Unnamed_249
Caption: (Voineagu et al., 2011; Werling et al., 2016; Figure 2A, Supplementary Figure 3, and **Supplementary Table 4**)  Click here for additional data file
Genes (5): CNTNAP2, CYCS, ISCU, PYGO1, SCN9A

Column: Table_4.XLSX-Neuronal_cell_type_specific-Unnamed_250
Caption: (Voineagu et al., 2011; Werling et al., 2016; Figure 2A, Supplementary Figure 3, and **Supplementary Table 4**)  Click here for additional data file
Genes (5): LGI1, PRKAR1A, RAB3D, SEMA4G, TMEM14A

Column: Table_4.XLSX-Neuronal_cell_type_specific-Unnamed_251
Caption: (Voineagu et al., 2011; Werling et al., 2016; Figure 2A, Supplementary Figure 3, and **Supplementary Table 4**)  Click here for additional data file
Genes (5): HPCA, PDE1A, RAB3IP, SEMA6C, WASF1

Column: Table_4.XLSX-Neuronal_cell_type_specific-Unnamed_252
Caption: (Voineagu et al., 2011; Werling et al., 2016; Figure 2A, Supplementary Figure 3, and **Supplementary Table 4**)  Click here for additional data file
Genes (5): LIN7A, RAE1, SETD7, SPOCK2, TMA7

Column: Table_4.XLSX-Neuronal_cell_type_specific-Unnamed_253
Caption: (Voineagu et al., 2011; Werling et al., 2016; Figure 2A, Supplementary Figure 3, and **Supplementary Table 4**)  Click here for additional data file
Genes (5): CNTN4, NECAB1, RAP2B, RNF11, SFRP2

Column: Table_4.XLSX-Neuronal_cell_type_specific-Unnamed_254
Caption: (Voineagu et al., 2011; Werling et al., 2016; Figure 2A, Supplementary Figure 3, and **Supplementary Table 4**)  Click here for additional data file
Genes (5): ATL1, KCNT2, RAPGEFL1, SH3RF3, TOMM20

Column: Table_4.XLSX-Neuronal_cell_type_specific-Unnamed_255
Caption: (Voineagu et al., 2011; Werling et al., 2016; Figure 2A, Supplementary Figure 3, and **Supplementary Table 4**)  Click here for additional data file
Genes (5): CDC50A, RASAL1, SHD, SLC9A6, USP29

Column: Table_4.XLSX-Neuronal_cell_type_specific-Unnamed_256
Caption: (Voineagu et al., 2011; Werling et al., 2016; Figure 2A, Supplementary Figure 3, and **Supplementary Table 4**)  Click here for additional data file
Genes (5): CHGA, NCDN, RBBP7, SHH, SLC9A6

Column: Table_4.XLSX-Neuronal_cell_type_specific-Unnamed_257
Caption: (Voineagu et al., 2011; Werling et al., 2016; Figure 2A, Supplementary Figure 3, and **Supplementary Table 4**)  Click here for additional data file
Genes (5): NOS1AP, RAC1, RBFOX2, SHISA9, TOMM20

Column: Table_4.XLSX-Neuronal_cell_type_specific-Unnamed_258
Caption: (Voineagu et al., 2011; Werling et al., 2016; Figure 2A, Supplementary Figure 3, and **Supplementary Table 4**)  Click here for additional data file
Genes (5): B3GALNT1, RBM43, SCAMP5, SLC1A6, SRP14

Column: Table_4.XLSX-Neuronal_cell_type_specific-Unnamed_259
Caption: (Voineagu et al., 2011; Werling et al., 2016; Figure 2A, Supplementary Figure 3, and **Supplementary Table 4**)  Click here for additional data file
Genes (5): REM2, RUNDC3A, SLC25A3, TSPYL5, VPS35

Column: Table_4.XLSX-Neuronal_cell_type_specific-Unnamed_260
Caption: (Voineagu et al., 2011; Werling et al., 2016; Figure 2A, Supplementary Figure 3, and **Supplementary Table 4**)  Click here for additional data file
Genes (5): PTPRN2, RETN, SLC27A2, SYN2, UQCR10

Column: Table_4.XLSX-Neuronal_cell_type_specific-Unnamed_261
Caption: (Voineagu et al., 2011; Werling et al., 2016; Figure 2A, Supplementary Figure 3, and **Supplementary Table 4**)  Click here for additional data file
Genes (5): BAIAP2, CLSTN3, GOT1, RGS11, SLC32A1

Column: Table_4.XLSX-Neuronal_cell_type_specific-Unnamed_262
Caption: (Voineagu et al., 2011; Werling et al., 2016; Figure 2A, Supplementary Figure 3, and **Supplementary Table 4**)  Click here for additional data file
Genes (5): CHRFAM7A, RABAC1, RNF150, SLC12A5, SLC35D3

Column: Table_4.XLSX-Neuronal_cell_type_specific-Unnamed_263
Caption: (Voineagu et al., 2011; Werling et al., 2016; Figure 2A, Supplementary Figure 3, and **Supplementary Table 4**)  Click here for additional data file
Genes (5): ARK2C, KIF5C, RAB9B, SLC35G2, WSB2

Column: Table_4.XLSX-Neuronal_cell_type_specific-Unnamed_264
Caption: (Voineagu et al., 2011; Werling et al., 2016; Figure 2A, Supplementary Figure 3, and **Supplementary Table 4**)  Click here for additional data file
Genes (5): BNIP3, LEFTY1, ROCK2, SLC39A6, TSC22D1

Column: Table_4.XLSX-Neuronal_cell_type_specific-Unnamed_265
Caption: (Voineagu et al., 2011; Werling et al., 2016; Figure 2A, Supplementary Figure 3, and **Supplementary Table 4**)  Click here for additional data file
Genes (5): NGEF, PTGER3, RNF11, ROGDI, SLC41A3
